Paper: PMC13653998
Source: Rummagene, which extracts columns of genes from supplementary tables. Genes are given as human symbols even where the study used another organism, and not in the table's order.

Column: v1.xml-Table_2-Gene; mmc1.docx-0-Gene; mmc1.docx-1-Gene
Genes (10): NRAS ALK PIK3CA TP53 MAP2K1 KRAS MET ERBB2 BRAF EGFR

Column: v1.xml-Table_3-Gene
Genes (11): ROS1 EGFR MET ERBB2 NRAS BRAF MAP2K1 PIK3CA TP53 ALK KRAS
